Paper: PMC9749367
Source: Rummagene, which extracts columns of genes from supplementary tables. Genes are given as human symbols even where the study used another organism, and not in the table's order.

Column: 12864_2022_9052_MOESM9_ESM.xlsx-Sheet1-source_gene_name
Caption: In our present research, we totally identified 63,335 lncRNAs, including 44**9**  Additional file 9: Supplementary Table 9. All identified circRNAs in RNA-Seq
Genes (1763): INSR, STAU2, FDFT1, WDR44, CTPS1, UBR3, SCFD1, RELB, MIS18BP1, FAM13B, PGM3, XPNPEP1, GLMN, UBP1, CANX, CBR4, TPST2, SSX2IP, SREBF2, LIX1L, DHDDS, CMC1, C2CD3, SLC38A1, AFF4, BACH1, PTGR1, SLC35F2, KHDC4, PAG1, LONP2, MEIOB, AMPD3, TOGARAM1, RBM12, TBC1D5, PJA2, HUWE1, ZFAND3, UBE2G1, CYTIP, IFNAR1, ITGAM, KDM1A, ZNF514, COA1, VCL, SPI1, LPL, RARS1, CHSY1, PPARG, SLC35F5, TARS3, BNIP3L, WASHC4, NVL, SPG21, ATP9B, ZDHHC5, BRWD1, PANK2, TAF1, TBC1D31, GIN1, ATRAID, RELCH, LPIN2, CASP8AP2, LRP12, CSDE1, GRIN2D, GPBP1L1, TPP2, UBAC2, TNPO2, HERC5, NECTIN3, RARS2, YY1AP1, ANKLE2, MARF1, IQGAP1, PALB2, ERI3, VEGFC, TALDO1, IPO9, SNTG1, RPS6KC1, KCNN2, UBAP2, DAGLB, ZNF292, HSPBAP1, USP1, TMEM138, DCP1A, CREBBP, ADGRL2, KLHDC10, BCL2L13, SLC7A6, PDS5A, GLIS3, SNX27, DCAF5, TARBP1, NRIP1, POC1B, MTO1, LTBP2, FCHSD2, DMXL1, SEC23IP, KDM4B, KAT6A, HSPA4, AMFR, VMP1, BRAF, PPIL4, POLR3C, DNAJC1, TSN, SRBD1, TPM4, HAUS6, NBN, TRAPPC11, SUCO, CCDC47, VAV3, SLC12A8, PINLYP, NAE1, SKIL, PLAUR, BRAP, BZW2, VIRMA, SIK3, ETF1, MYO10, WDFY4, KATNA1, CSE1L, NEK10, PTBP2, CAMLG, ECD, RAB7A, GRAMD1A, SEC22A, JMJD1C, SNRK, CCDC18, MARK3, COP1, ATP13A3, RAB27A, CHD2, ST7L, ESYT2, ESPL1, FLVCR1, RNF19B, RHOBTB3, DPP8, ATL2, TMEM120B, CORO1C, LSM14A, FBXW7, SIRT5, DPP3, PICALM, CMTM6, SFMBT2, VTA1, CHD1L, PPP2R1B, PKNOX1, ATXN2L, AHRR, MGRN1, LHFPL2, SCAP, ZC3HAV1, SLC41A2, ARHGEF7, ABCA1, TSNARE1, PTDSS1, FBXL3, NFIC, BLTP3B, TBCD, USP46, EIF2A, AK9, SLC7A11, VPS13D, LIMK1, SLC39A11, EPS15, SYTL3, PARG, DUSP16, AGAP1, DYM, ATXN1, BDP1, GRM8, ALS2, BRF2, PDHX, GART, MX1, IRAK2, CNST, PHACTR4, SEMA3C, TNPO1, ETNK1, DNM2, VRK1, OXR1, NBEAL1, PARP14, RLF, ISOC1, STT3B, MPP1, TMEM165, TENT4A, CDC5L, SNX6, PRKCA, SPG7, DAZAP1, RNF149, TRIM2, ODR4, PPA2, ABI2, SAP130, SOBP, OMA1, PRKDC, AP4E1, SDC2, DAP3, MAP3K1, ARL8B, PPP6R1, ABL2, APOBEC3A, GOSR1, ACSF3, EVI5, ATR, AGO4, GAS2L3, CLK1, FARSA, ZCCHC14, YTHDC2, SWT1, MFSD2A, KDM3B, SERPINB1, PPM1D, CCNI, IL6R, NF1, TGFB1, RANBP9, ADK, USP33, PSMA7, GSDME, ARFGAP3, SLC30A9, DCP2, BCAR3, KLHL20, POLI, CEP170, SEC13, N4BP2, PNPT1, PPP1R8, NUP54, WWC3, B3GALNT2, NSD2, NFAT5, PTPRA, PDE4D, TBCE, CLIP1, CHN1, IFNGR2, HNRNPAB, LEPROTL1, KCMF1, DOP1A, SND1, QTGAL, CNTN4, STYXL1, BCAP29, COQ10B, VPS37C, XPO1, PAQR5, VPS35L, ECSIT, EIF3E, ABI1, RUFY2, ABCA13, ATXN7L1, FGFR1, PARP8, MID2, PNISR, WDR20, ARHGAP18, COL7A1, TM9SF2, APPL1, DHX15, SPATA7, PDE3B, ZBTB46, ASPHD1, CWF19L2, RASA2, ECPAS, HROB, TBC1D22A, HIVEP3, ASXL1, SEC63, MYO19, USP31, SEC11A, SKA3, TRAPPC9, FMNL2, NUCB2, STIL, ALMS1, SGTB, AARS1, TEP1, HDAC9, MCOLN2, BCAS3, BRPF3, RHBDD1, RIPK2, TRIM33, ARID4A, ELF1, MBNL1, IFT81, FAR1, AP1G1, CPSF2, YWHAE, TMEM154, ATAD2, TBK1, SFT2D2, AGO2, ANKRD12, MON2, STARD9, RBL1, NR3C1, CPSF6, KANSL1, SNX5, TEX10, MTIF2, JARID2, RBM41, MVP, SPPL3, LDLR, TRIM24, AFAP1, RNF169, NEK9, ARMC9, MOB1A, KPNA5, SCARB2, SOS1, CGAS, POLR2A, ZKSCAN1, SLAIN2, ERMP1, ZMYM2, AFTPH, CLTC, NPLOC4, ZDHHC17, SLC9A7, ADCY8, TTC1, SPIDR, NFX1, NAPB, ADCY1, TNPO3, LCLAT1, ABHD2, TTBK2, IPCEF1, NACC2, SH3RF1, NNT, PPP4R1, CHEK2, CHD9, MAPK6, HPS5, SAR1A, FER, MIER2, MRRF, MANBA, TPRG1, FBXO7, MBTD1, BANP, MAP3K4, SUSD1, UBXN2A, ST3GAL6, TANK, SDAD1, AGTPBP1, HIF1A, HP1BP3, RAD54L2, SDK1, GALNT1, EIF3I, ENPP4, ICE2, SEC23B, CBLB, MNAT1, SPIRE1, ATP11C, SLC3A2, FBXL5, UTY, ZC3H14, TBC1D32, RC3H2, MTMR8, DCAF17, PRKAR1B, GNB4, TUBGCP4, PLEKHM2, RC3H1, PAFAH1B2, CAP1, ZSWIM4, NLK, KDM4C, PPP1R12A, SSH2, SDCCAG8, SNX2, AURKA, ANKRD26, NUMB, RNASEH2B, CSF2RA, ADAM32, ASAP1, MIMS1, ZNF385D, GABPB1, CHMP5, IARS1, HIVEP2, CYLD, DOCK11, NSUN2, EFNB2, KCNQ3, INTU, LRIG2, UBA2, RTN4, ARCN1, ATP7A, TDRD3, TASOR2, SLC16A1, QKI, IFNAR2, SEMA4B, SLC23A2, NKTR, ST3GAL3, NUCB1, FAM120B, TRHDE, G3BP1, PAXBP1, PIGN, WDR37, APPBP2, SLAIN1, CEP350, C1GALT1, EXOC6, KPNA1, SLC9D1, KAT6B, MTHFD2L, PARP12, RASAL2, GOLGA1, MYOF, ARHGEF9, XRN2, FAM120A, WAPL, DECR1, EOGT, ELP3, EMB, REPS1, GPR107, ATG7, IBTK, SH3BGRL, PIAS1, SHPRH, IFI6, SCNM1, RSBN1L, CCND1, KIAA1958, NDC1, PRKAA1, ADIPOR2, HECTD1, RBFOX2, ERP44, TUBGCP3, KREMEN1, MRPS6, CNOT9, MX2, VWA8, LCOR, ELMOD3, MGLL, TAGLN2, LAMC1, TM9SF3, SLC35A5, DHX34, ACTR3B, RASA3, EIF2AK1, DPYSL2, MYO9B, MROH1, NSMAF, ZMPSTE24, NETO2, FAT1, PHF3, PPP2CA, RSU1, CCDC138, DNAI4, DNAJC5, GBE1, SMAD4, OGA, CCDC88A, BCL2, GLS, MDM4, TRIM69, GFPT1, ARHGAP10, UBE4B, EXTL3, RBM39, SUGP2, ROBO1, CAPG, PAPOLA, ADAR, RNF138, STXBP4, PCMT1, ZC3HC1, ZNF143, MYCBP2, FNIP2, GPATCH2L, COMMD10, SUMF1, ZC3H12B, LNX2, ZCCHC4, NCOR2, NR1H3, MTM1, COPG2, NRP1, RNF121, MKLN1, ACSL5, MRPS35, CNIH3, CEP20, ATP9A, EPRS1, RNF13, USP48, HMBOX1, TMX4, EVL, RACK1, MYH9, RAB11FIP1, PHIP, KIAA1191, HINFP, ZBTB11, CCDC7, DHRS3, CRY2, BTBD9, VPS50, PARN, NPEPPS, DOHH, IRAG2, ACVR2A, PPP1CB, AFG3L2, MTA3, MLLT10, RPRD1B, OGDH, DDX60, SLC12A6, PTBP3, ATP11B, SPAST, UBR4, TNFRSF21, ABCA5, USP14, TRAPPC10, PCM1, CCDC66, VPS13A, AFF3, VPS54, CD55, TRNT1, ZNF451, FAM107B, ABHD18, SHOC2, MCM4, SMCHD1, GOLGA4, DYNC1H1, CARNMT1, PPP2CB, ARMC2, DYNC2LI1, TIAL1, KANSL1L, CNOT2, PER2, PTER, IL20RB, OGT, GANAB, DCAF7, VPS8, SMARCC1, RUFY3, DHTKD1, PPP2R5A, RTTN, UGP2, LRBA, PBX3, RPE, LARP4, SLC6A6, COG2, ZMYM1, SCAF8, SAE1, AFF1, VAPA, ANKDD1A, FOXN2, SLC25A13, WNK1, DROSHA, CCNB1, GLCE, ATG4B, FRYL, RASA1, CHRM3, CCSER2, HPS4, FBXO38, ZNF407, ERCC6L2, TAF2, LITAF, GCN1, KYAT3, SMARCB1, CTBP1, EAF2, USP34, PMM2, PAK2, SMG9, RO60, SMYD3, SETD3, CCT2, ITGA1, FAN1, PDSS1, PAPSS1, SOS2, SLC45A4, MDM2, EML5, FANCL, CPNE1, XPNPEP3, KNTC1, ADAM17, IL13RA1, SFSWAP, MAP3K5, HERC4, EHD2, AZIN1, TNKS2, ANPEP, ME1, ELL2, GINM1, ZNF236, TMEM38B, MAPK1, NEIL3, SLC38A7, ARIH1, AAGAB, TPCN1, LMBR1, TAF6L, UBE2J1, FRMD4A, SATB2, QSER1, CLIP4, ATP2B1, DICER1, ZNF77, CMTM7, ITGAX, LPAR1, NFYC, VPS26C, PPP2R2A, AFF2, POC5, NOL10, ORC2, UGGT2, ANKMY1, AMBRA1, GTPBP2, ERBIN, LRWD1, TTC39B, UBE3D, SLC9B2, DOP1B, ATP6V0A1, LAPTM4B, MRPL22, INTS8, CHEK1, VPS35, ANKRA2, OSBPL8, GNL2, UVRAG, NAP1L4, BNIP2, ATF6, SOCS7, STIP1, DERL1, EPM2A, NECTIN2, ATG4C, PPP4R3A, PTPRG, PLEK, TMEM62, TAOK3, MAP2K1, SATB1, ZMYM5, CTSH, SPG11, MED13L, TMEM33, KIF1B, PECAM1, ABL1, SMARCA2, BRCA1, CUL2, ABCB9, MEF2A, IRAK3, SLC22A15, HYCC1, CARD8, VDAC3, CENPI, HOOK3, URI1, ARF4, BFAR, LMTK2, SEC24A, DNAJC7, MCMBP, WDFY3, FASTKD1, MED30, CAMSAP2, RBSN, APOOL, EZH1, POLD1, SETD2, SAMHD1, CSNK1D, PIP5K1C, MAP4K3, NIPBL, USO1, PTPN9, RRAGD, INPP5B, TGFBR1, TXNL4B, NDUFV3, CEP70, UPF2, ATP8B4, NEDD1, ARHGAP26, EXT2, ANKRD17, SRC, NTAN1, MVB12B, KITLG, BAZ2A, MBD2, FRY, SACS, B2M, CMTM3, UBR5, TTC39C, PCNX2, ARHGAP12, HEATR5B, PCF11, METTL6, UTP4, OGFRL1, FBXL13, POGZ, ALG8, REL, INTS7, PRMT5, STK4, QRICH1, UBE2I, BRD4, QTMAN, ZDHHC21, CEP128, USP9X, TRRAP, ELK4, CD109, ARID2, TCF12, PHF7, TRPS1, EIF3H, ZNF644, DCUN1D4, SLC39A10, HERPUD1, PPIG, CSGALNACT2, GSK3B, HDLBP, NAA15, ZMIZ1, POLA1, PTPRK, TULP4, NOPCHAP1, NRF1, MYO9A, CEP43, WSB1, RYK, CPEB2, REV3L, MTRF1, N4BP1, ARID1A, HECTD2, USP32, WDR43, STT3A, ARPC2, LETMD1, SEC31A, ACSL4, ZNF707, UBE3A, AHI1, KLHDC4, ATXN10, ETS1, TMTC3, CRPPA, TIMP3, CDC42BPB, EEPD1, USP50, HCFC1, TUT7, ZC3H7B, NF2, OXNAD1, ARID4B, XPO5, RHOT1, ZNF532, NFATC3, LRCH3, RNF4, PSEN1, DOCK4, SLC2A13, RNF216, TOLLIP, STAG1, DDX6, RNF10, SLC38A9, SEC24B, RAD18, DOCK2, DNMT1, TUT4, RSRC1, TCFL5, RESF1, SAV1, CHST15, SERPINE2, RIMS2, THADA, ITGA6, IL12RB2, HMGCR, ERGIC2, TMEM184C, ADARB1, TBL1XR1, ZCCHC7, GFM1, DACH1, TRIP12, APEX1, PIK3C3, INTS3, DTL, PPP3CC, MBOAT2, CSPP1, FOCAD, DTWD2, HERC1, ANO6, AGO3, FLI1, ATF7IP2, RFX2, LRRC40, DDX60L, ABHD3, VASP, ZC3H7A, DEK, KLHL8, GGNBP2, FNDC3A, AMD1, ATP2C1, HIPK3, HTT, EEA1, CYP2R1, ANKRD28, CEP95, EFCAB13, YTHDF3, PAN3, USP25, DTNA, BICRAL, TENT5A, SENP1, OSBPL9, DENND4A, RIGI, RAB3IP, CHFR, GAK, NMRK1, DNAJC16, XRCC5, SP1, BMPR2, IREB2, DMXL2, ZWILCH, DPYD, ADGRL3, GLE1, SAMD8, FAF1, YY1, RAD23B, SLC4A7, SMAD2, CHIC1, CD53, PLXNC1, SLC33A1, MFSD8, UBR1, GPBP1, HECTD4, ZFX, PLEKHM1, PUM2, ZNF586, RPS5, DENND1B, RECK, SQLE, RMND1, EPSTI1, RNGTT, TCF25, SNX11, BMAL2, DOCK5, GNB1, MYO1E, CDKL4, MAN2A1, INTS6L, TRAPPC8, TMEM59, ZNF81, LNPEP, C2orf42, EP300, TBC1D1, NMD3, TTN, PIP4P2, DNAH14, ZBTB44, TENT2, CCDC126, PPP1R21, DIPK2A, STX6, SS18, PPP2R2D, CCNG1, HACE1, PRIMPOL, PRDM5, FGD4, UEVLD, KLHL5, RHOA, TNS3, ZNF652, TTC7A, TXLNG, SPAG9, ZZEF1, MAML2, METTL3, HNRNPM, NUP155, TRAM1, HSDL2, IPO7, UQCRC2, CLNS1A, BARD1, YME1L1, HMGCS1, ZFY, SMG5, WDR26, EXOC6B, NMNAT1, SLC15A4, ARFGEF1, EXOSC10, TMEM161B, RNF111, INO80C, NFKB1, CCDC91, ERMARD, MACROH2A1, ATP5F1C, LRP6, VPS13C, PLPBP, TNFRSF11A, VPS37A, SIRT1, TNFRSF1A, RPS6KA5, RAPGEF1, CBFA2T2, SIMC1, PHF20, NANS, RPS6KA2, AQR, NUP98, CNTLN, CEP85, PIWIL4, DCBLD1, DNA2, NDUFS1, CSNK1G3, BTAF1, ESCO1, DDHD2, YIPF6, INO80, USP42, ILF2, NSD1, SUSD6, PFKFB4, PDK1, TIPARP, SYNRG, KPNB1, CTSS, NDFIP1, LACTB2, ITGB5, UTRN, DDX17, MTR, CNOT6L, CTDSPL2, GCLM, BPTF, ST3GAL4, TMEM41B, PRRC2C, RBM6, NR6A1, SFI1, SNX9, TIA1, HMGCL, NDUFA10, FCHO2, DPY19L4, SLF2, AFG1L, SLC17A5, SPAG1, PGS1, CRIM1, POLDIP3, BTBD10, CNOT10, DYRK1A, FBXL17, SF3B3, GDI2, MPZL1, LAMP1, CTSZ, PPP6R2, BRWD3, POLB, STK3, ZFYVE16, PDE4B, NCS1, ORC5, HOMER1, TRAF3, AKR1A1, TBC1D14, SLC11A2, SMG1, ANO5, RSF1, DENND4C, SEPSECS, FUT8, ELOVL5, COQ8A, RNF19A, FOXJ3, WDR33, KMT2C, ALCAM, ENOX1, COPB1, MAPKAP1, NCAPG2, BUB1, SECISBP2L, OPA1, ALDH8A1, RICTOR, RPRD2, HCK, HOMER3, STK39, DHX40, SETDB2, PLCL2, NHLRC2, APLF, IGF2R, RNF213, VPS45, N4BP2L2, CTCF, LPP, CTDP1, PPP4R3B, BCLAF3, ABR, GUSB, LZIC, ACTR3, HSPA9, WDR7, PKN2, DENND5A, FNIP1, TBCEL, RBM33, SBNO1, GMPS, R3HDM1, NPC1, RASGEF1B, GRB10, WARS1, KIDINS220, XPO4, FERMT2, UBQLN1, PALLD, AKAP11, PHC3, KLHL24, NBAS, TOP1, ZFAT, ADGRE2, TRIM37, FNDC3B, RNF114, MMP14, NUP35, ATAD2B, SMAP2, SOX4, SWAP70, PSD3, SP140L, ASH1L, RCL1, DOCK10, CEP295, MYO6, AP3B1, HGSNAT, CNOT1, SAT1, TET2, RSL1D1, RPRD1A, GPALPP1, ACAP2, SCP2, PEX5L, GPC4, PAIP2, TEX9, CREB1, RIF1, GSPT1, TJP1, FIG4, EIF4G3, MGA, PRKCB, CCNYL1, RACGAP1, ICA1, CEPT1, SLC37A3, GTPBP10, TASOR, ARMH3, SEC62, PSMC3, TMEM38A, TTC13, WDR49, SOAT1, AVL9, MED4, COG3, MTMR3, METTL9, PMS1, C6orf136, ADAMTS6, MAPK8, UBE3C, FAM117B, SPPL2A, DNAAF5, ARHGAP32, UBXN7, CBL, NFE2L2, RAB3GAP2, CREBRF, DCLK2, CNIH4, LYST, LYPLAL1, TMEM181, DENND3, CNTRL, DHX29, XPR1, SP100, GRHPR, JAK2, STARD3NL, GRAMD4, PHLPP2, HDAC5, TRIM36, ZBTB40, PIK3CB, RMDN2, CLASP2, XRN1, KMT5B, PSME4, ANKRD13C, ARMC1, WDR74, PCMTD1, ERAP2, CAMSAP1, MAD1L1, RAB2A, EFR3A, TPST1, ASH2L, TBC1D8, FAM114A2, GMIP, MFSD11, CPLANE1, GDAP2, TNFRSF14, CDK8, MICAL2, PPFIA1, MASTL, BBS9, TFDP2, ARAP1, GOLPH3, ZC3H12C, CD2AP, COPA, ANOS1, AP2B1, TMEM245, UHRF2, CLASP1, PHKB, CEP135, SLC60A2, RAD51C, TIMP4, MIGA1, SERINC3, FTO, SLTM, ATAD1, EHMT1, SLC30A7, CUL3, ZNF823, CRKL, ABCC1, FBXW8, ITPR2, EMSY, WDPCP, CDK14, PTEN, CFLAR, DPAGT1, KIF5B, NACC1, TTC28, UBXN4, SCAMP1, KYNU, EXOC1, MORC3, MTUS1, ZMYM4, SENP6, HERPUD2, NUP133, MTBP, ATM, CRBN, MALT1, FGGY, TBPL1, RABGAP1L, DCAF6, SMAP1, STK17B, FAM228B, PRCP, NUP58, SBF2, TRPM7, PRRC1, WDR47, PLCG2, HIBADH, LCORL, NCAPH, KIF23, WHAMM, PPIL2, SCYL2, MMS22L, ATF2, SLC12A2, STK10, PIGB, NAB1, CHD1, ATG16L1, RANBP17, TMLHE, CACUL1, NEK7, WDFY1, ARFGEF2, ILRUN, ZNF680, KMT2E, USP36, UIMC1, ORC3, ETFA, SPATS2L, PCCA, CEP192, TBC1D12, AGFG1, FANCB, MCTP1, CCDC134, RAF1, DOCK7, GAPVD1, USP12, CDK17, ANKIB1, FAM135A, LPAR3, EMILIN2, SH3GLB1, FKBP8, AMY2B, SON, MED13, SELENOI, PDSS2, ACSL3, POFUT3, MGAT5, ATP6V1H, ODF2, LRPPRC, NEMF, KDELR2, ZNF124, CTNNA1, TMEM116, MYO1F, MDN1, ADAM9, DYNC1LI1, TBC1D23, BAG6, ITCH, PSMB1, HPRT1, CLEC16A, VPS13B, RBL2, PRUNE1, TOP2B, SHKBP1, PDS5B, APAF1, RB1, USP3, BIRC6, PARP4, GALK2, CAB39, METTL25, DENND5B, SHQ1, LAT2, ENTPD4, PPP6R3, SGK3, SQSTM1, MAPK9, NUP153, HDAC4, GOLGB1, PDLIM5, TTC19, MIB1, DGKD, CDC14A, GON4L, ADD1, TAB2, WWC2, NUP205, FAM193A, PCNX1, PIKFYVE, HELQ, ILKAP, CHAF1A, MSH3, TBC1D2B, ZNF638, PEX1, DNAJC3, ADPGK, C3, FAR2, SLC38A6, NCOA2, DOCK8, RERE, APLP2, MAN1A2, PUM3, ADCY9, ASCC3, CNOT6, RNF175, XPO6, TRAPPC6B, ROCK2, SETX, IDE, PTK2, PRKACB, GABPB2, TMEM109, EIF3A, ME2, SLC20A2, NFATC1, SETDB1, HMGXB3, CLEC2D, CPT1A, ITM2B, LYN, R3HCC1L, CEP57L1, SCLT1, ZBTB24, CCDC14, CEP85L, PPIP5K2, SLC31A1, PDXK, BAZ1A, DIDO1, KIFAP3, RFX8, CAPN15, PCNX4, ZFAND6, TMEM106B, PUS7, BMP2K, RANBP2, USP4, MTSS1, RPS6KA3, BRIP1, ELF2, FCSK, PDE8A, SLC25A24, CCT4, ZCCHC2, ECT2, GPATCH8, KTN1, DDB1, TXLNA, USP10, CCNT2, VAT1, RPAP2, MACF1, UBAP2L, CSF2RB, ALAS1, NRDC, RREB1, PDIA6, PTPN12, RPN1, TLK1, IPO8, ZGRF1, COPS2, CLIP2, LARP4B, FOXK2, NSD3, ZSWIM6, SNX13, ATL3, PGAP1, NCOA3, DCBLD2, CTNNB1, LARP1B, CDK13, GATAD2B, NAA25, MTDH, HYCC2, UBR2, ABCC4, SLF1, CAPN7, CACNA1E, ZEB1, SNX14, RBM26, CDK12, NEK6, LATS1, SRD5A1, TMTC1, ZFC3H1, PIAS2, SLC39A8, WDR27, CYRIB, ZYX, TTC17, HERC3, SLC9A8, RABEP1

Column: 12864_2022_9052_MOESM7_ESM.xlsx-Sheet2-Gene_ID; 12864_2022_9052_MOESM7_ESM.xlsx-Sheet2-Symbol
Caption: (DEGs) and 4 DE-miRNAs in infected macrophages by TargetScan and miRanda softwares (Supplementary Table **7**)  Additional file 7: Supplementary Table 7. DE-miRNAs-target DEGs pairs
Genes (52): SSBP2, SLC7A2, ANKRD28, FDFT1, BBS9, TBC1D4, BTN3A2, GABRG2, GUCY1B1, KCNMB4, MBNL1, BACH2, NEK6, CFDP1, AKT2, SLC25A36, RPS10-NUDT3, IGFBP3, ANAPC1, MAGT1, GPAT3, RNF111, ARL4C, RMP64, ME3, MBNL3, FHL1, RPGR, CORO2B, ZC4H2, IL6, SPRED1, SERPINB7, CD82, ARHGEF11, CELF2, SUMO1, SLC1A3, MAPK10, MITF, IL12B, CDC14B, PPP1CB, ACTR3B, NRCAM, SEC24A, GAN, LBR, CPM, C2CD2, PTPA, CASP8

Column: 12864_2022_9052_MOESM2_ESM.xlsx-Supplementary_Table_2-gene_id
Caption: RNA-seq between the control and infected samples. Padj < 0.05 and |fold change| > **2**  Additional file 2: Supplementary Table 2. Differentially expressed mRNAs screened by RNA-Seq
Genes (328): SETBP1, PLD3, DLL4, ZNF385B, TIPE3, RPGR, MITF, RPS6, FLNB, TBXAS1, KCNJ15, FCRLA, GYG1, CCDC7, REST, G6PD, RPS6KC1, CDC14B, ARL4C, NUMA1, RIMS2, BBS4, RNF130, MYOF, KDM2B, CDK17, RPL26, TDRD3, NUTF2, CNTN4, SLC25A26, CD80, ZNF195, ALDOA, FBRS, ELMO2, UBE2E3, ITK, ACOT7, IL6, MRPL3, LRBA, TRPM8, ST7, MBNL1, AIG1, GAREM1, SEC16A, APC, INTS8, BCAP31, PTPRK, SLC1A3, PEMT, TATDN1, PHC2, CSNK2B, SOS1, GPAT3, KCNMB4, NRCAM, ACTB, DEPDC5, NDUFB5, POLG, GSS, CXCL13, SDCBP, CFDP1, ZMYND8, PIK3R5, FDFT1, ITPR1, TGFBR3, CHD9, NINJ2, STK38L, TBC1D4, HECW2, IL12B, SUMF1, EIF3K, PRPSAP1, FBXL20, GUCY1B1, PPP1CB, PPIP5K2, SLC25A36, RMP64, NR4A3, REPS1, MAST4, FAM120C, TBC1D22A, TMEFF2, ITFG1, CORO2B, PEX1, STK40, CLEC2D, INO80, RBBP8, RNF111, IFT122, IL23A, EPS8, QSER1, SSBP2, PSMC6, FN1, CENPN, TRIM24, MAP4K4, EIF4G3, MEIS2, RPS25, POLR2B, DLG1, IL36G, OSBPL1A, TGFBRAP1, ERCC2, MCCC1, SLC9A7, NFU1, TMEM156, PIK3CB, CAMKMT, LBR, MKNK1, CHEK2, IGFBP3, MX2, MAN1C1, RPL21, RNASET2, TRIP6, PPP1R18, SRPK2, ARHGEF10, SUMO1, MGAT4B, BIN1, MANBA, SPEN, MGST2, DGCR2, CHI3L2, EVA1A, FAM13A, PBX3, PPP4R2, KCNMA1, SRGAP2, CD101, CCDC88A, ZC4H2, CDC123, MTRR, GAN, L3MBTL3, BZW2, ASAH1, PMS1, HSD17B12, PUM1, MDFIC, SLC41A3, RBM6, CELF2, TCFL5, TOP6BL, DDX27, THOP1, ARF4, ADAM22, FYN, PTPA, VAV3, BACH2, FBN2, RASSF5, CCNB1IP1, LRRC8D, ELAPOR2, CCT3, PKN1, MKRN2, RPS7, SLC35H1, IL3RA, MAGT1, MTMR12, TNIK, ZNF672, ANKRD28, PTK2, EIPR1, FOXP2, CLN6, NEK6, DUS2, GABRG2, TTLL11, EHBP1, MCM8, BICD2, CLIP1, ARHGEF11, PRKCSH, EIF3H, RPS6KA4, MAPK14, SPAG1, IPCEF1, RANBP10, SOX5, RPS10-NUDT3, IL15RA, ZNF207, ABL2, PPP2R2A, ZEB2, QRICH1, CDH23, FBP1, NOD2, CEP57, TPGS2, ACTR3B, ANAPC1, ZNF438, EBPL, TRIM54, PHLDB1, TCF12, PMS2, WDR47, SPRED1, TXNRD3, ITPK1, TBCE, DNM3, C2CD2, XRCC1, HAPLN3, PCDHGA11, CACNA1A, RNPEP, OPA1, STRA6, MBNL3, SH3KBP1, TMEM184B, FERMT2, BBS9, PIGN, KLHDC4, SCLT1, PTPRJ, FOXP1, AKT2, IDO1, ACYP2, RASA1, DVL3, SLC4A2, IMMP1L, GRAMD2B, CPM, NT5C3A, NDRG1, FHL1, RAP1B, ME3, BTN3A2, GGT1, ST20-MTHFS, SECISBP2L, ISG20, MAP3K6, SLC7A2, DGLUCY, KCNJ1, SEC24A, PRKCB, SP100, SRSF11, EXO1, PDCD11, DDX10, AOPEP, UHRF1, TRIM5, CYRIB, CPNE4, PHC3, ABHD3, HAT1, PEX5L, BSCL2, HNRNPUL1, TDP1, RIGI, ZNF473, TCF4, TMEM9B, NADK, ATXN3, KYNU, BASP1, MLXIPL, DNAL1, HDLBP, HBS1L, AKAP13, SERPINB7, CD82, SRP72, TMEM200A, G3BP2, C1QTNF1, CASP8, MAPK10, STYXL1, C9orf72, ACIN1, PHF11

Column: 12864_2022_9052_MOESM2_ESM.xlsx-Supplementary_Table_2-gene_name
Caption: RNA-seq between the control and infected samples. Padj < 0.05 and |fold change| > **2**  Additional file 2: Supplementary Table 2. Differentially expressed mRNAs screened by RNA-Seq
Genes (329): SRSF11, HECW2, KLHDC4, RAP1B, CASP8, PBX3, CDC123, LBR, BTN3A2, SLC9A7, PPP1R18, CHI3L2, MITF, PLD3, TGFBR3, TCF12, RNPEP, PTK2, TMEM9B, TDP1, MAP4K4, IL15RA, ELMO2, ZNF207, RMP64, SECISBP2L, ARL4C, AIG1, DNM3, TMEFF2, KCNMB4, CAMKMT, EPS8, GAN, BCAP31, TOP6BL, C2CD2, IPCEF1, ADAM22, IFT122, SOS1, ITFG1, CHD9, STYXL1, VAV3, ARF4, ZC4H2, IL6, MDFIC, NUMA1, MAPK10, SDCBP, RPS6KC1, TBC1D4, MEIS2, MGST2, THOP1, SUMF1, MBNL3, PEX5L, HNRNPUL1, RBM6, ZNF438, FBN2, DDX10, NADK, SRPK2, CDC14B, PPP2R2A, MCCC1, RASSF5, DLL4, C9orf72, ST20-MTHFS, RPL21, CXCL13, FAM120C, MTMR12, REPS1, DVL3, FOXP1, EHBP1, UHRF1, ZNF473, BICD2, CLN6, MRPL3, BSCL2, PPP4R2, RPGR, DEPDC5, PRKCB, CCDC88A, CD82, FHL1, FBRS, SPAG1, FAM13A, SLC4A2, FBP1, G3BP2, MAST4, CD101, POLR2B, PRKCSH, RPS10-NUDT3, CCDC7, DDX27, HSD17B12, IL36G, CLIP1, SLC35H1, ISG20, L3MBTL3, GRAMD2B, RPS7, TMEM184B, GGT1, IDO1, ABHD3, TRIM54, CPNE4, RIMS2, CACNA1A, PCDHGA11, FDFT1, HBS1L, CDH23, TIPE3, MBNL1, RPS6, ANKRD28, ZEB2, FN1, CFDP1, ELAPOR2, C1QTNF1, IL3RA, AKT2, RPL26, MAPK14, EIPR1, FBXL20, CENPN, KCNJ1, NOD2, PTPRJ, PPIP5K2, ME3, SLC7A2, ATXN3, AOPEP, DNAL1, SCLT1, PTPRK, TPGS2, TRPM8, INTS8, RNF111, EIF4G3, CLEC2D, IL23A, TNIK, GSS, ACYP2, STK40, MYOF, GUCY1B1, SRP72, KDM2B, SERPINB7, NT5C3A, BACH2, CSNK2B, MKRN2, RASA1, EXO1, WDR47, CHEK2, PPP1CB, KCNJ15, ZMYND8, FOXP2, TATDN1, SLC1A3, ZNF385B, FERMT2, DGLUCY, MCM8, SLC25A36, RIGI, TTLL11, EIF3H, INO80, PHF11, STK38L, REST, TDRD3, UBE2E3, NFU1, CNTN4, CDK17, XRCC1, ERCC2, ACIN1, EVA1A, SSBP2, STRA6, PEX1, OSBPL1A, ABL2, RBBP8, NINJ2, ACTR3B, MANBA, TRIM24, TMEM200A, PKN1, CORO2B, SPEN, FLNB, BBS4, IMMP1L, CELF2, BBS9, AKAP13, CD80, CCT3, SOX5, SLC25A26, NUTF2, GABRG2, SLC41A3, PHC3, ARHGEF10, PHC2, QRICH1, GPAT3, ITPK1, ALDOA, BASP1, PIGN, MAP3K6, RNF130, PHLDB1, PIK3CB, SH3KBP1, TRIM5, IGFBP3, NDUFB5, MX2, BIN1, TGFBRAP1, SEC16A, ANAPC1, MTRR, PSMC6, LRRC8D, MLXIPL, SUMO1, SRGAP2, NR4A3, MKNK1, PMS2, PIK3R5, MATR3, RANBP10, DLG1, KYNU, TBCE, ACTB, TCF4, APC, MAGT1, DUS2, CEP57, QSER1, NDRG1, PRPSAP1, EBPL, NEK6, ZNF195, ZNF672, HAT1, OPA1, SEC24A, PEMT, TBXAS1, NRCAM, LRBA, TRIP6, TCFL5, G6PD, PMS1, RNASET2, GAREM1, CYRIB, MAN1C1, ITK, ITPR1, GYG1, FCRLA, PDCD11, KCNMA1, ACOT7, EIF3K, RPS25, TMEM156, SETBP1, SP100, SPRED1, ARHGEF11, HAPLN3, FYN, DGCR2, POLG, ST7, CCNB1IP1, CPM, HDLBP, PUM1, MGAT4B, BZW2, ASAH1, IL12B, RPS6KA4, TXNRD3, PTPA, TBC1D22A

Column: 12864_2022_Article_9052.pdf-1-Gene_id; 12864_2022_Article_9052.pdf-1-Gene_name
Genes (10): IL23A, GBP1, CXCL13, RSAD2, IFIT1, TRIM22, IFI44L, IL36G, CD80, IDO1

Column: 12864_2022_9052_MOESM4_ESM.xlsx-Sheet1-node1
Caption: to be present in 165 DEGs (Fig. 2). In this network, we found that MAPK1**4**  Additional file 4: Supplementary Table 4. Protein and protein interaction (PPI) analysis of the differentially expressed mRNAs
Genes (112): PPP4R2, DLG1, RPS10-NUDT3, CSNK2B, PSMC6, NUMA1, FYN, MAGT1, RIGI, SEC24A, RNF111, PDCD11, NRCAM, KCNMA1, TRIM24, IL3RA, TRIM5, PRKCSH, CELF2, GAN, FBP1, INO80, PLD3, VAV3, ERCC2, SRP72, EIF3H, SPRED1, CCT3, UHRF1, ATXN3, RNASET2, PTK2, ITK, SH3KBP1, RPS6, SUMO1, PHC2, NOD2, PMS1, RASSF5, ACTB, PHC3, BCAP31, HBS1L, MBNL3, REST, ME3, TCF4, PIK3R5, POLR2B, RBBP8, DVL3, OSBPL1A, IFT122, CEP57, RNF130, RPL26, PIK3CB, SSBP2, RAP1B, REPS1, EXO1, BBS4, PEX5L, IL6, NR4A3, CASP8, MAPK10, PPIP5K2, ABL2, IL12B, NEK6, FDFT1, CACNA1A, ANKRD28, AKT2, TCF12, EIF4G3, SRPK2, SOS1, DDX27, SRGAP2, PRKCB, NDRG1, IDO1, ITPR1, UBE2E3, PPP1CB, FN1, CYRIB, DNM3, RPL21, FBXL20, MX2, RPS25, MKNK1, RPS7, GGT1, RPS6KA4, MEIS2, MITF, CHEK2, HNRNPUL1, INTS8, TGFBRAP1, IGFBP3, CPM, ANAPC1, ALDOA, TDP1, CLIP1

Column: 12864_2022_9052_MOESM4_ESM.xlsx-Sheet1-node2
Genes (112): SH3KBP1, BICD2, SEC24A, EIF4G3, CASP8, PMS2, CD80, DLG1, ACTB, TGFBR3, RPS7, IGFBP3, TBC1D4, POLR2B, RNPEP, EVA1A, PEMT, ABHD3, BIN1, TDP1, RANBP10, SPEN, STK38L, KCNMB4, VAV3, SDCBP, EXO1, DVL3, RAP1B, CACNA1A, SRSF11, CEP57, PKN1, MX2, SCLT1, REST, KYNU, FBXL20, TCF4, MANBA, HBS1L, RPS25, G6PD, MBNL3, HECW2, MAPK14, ERCC2, CHD9, ASAH1, IL3RA, MBNL1, TRIP6, UBE2E3, BBS9, TRPM8, ANAPC1, PHC2, SP100, BBS4, EIF3K, SLC25A36, TRIM24, PPP1R18, PTK2, PPP1CB, SPRED1, XRCC1, RPL26, DNM3, PPP2R2A, RBBP8, ISG20, EPS8, ITPK1, PRKCB, PEX1, SEC16A, RPS6, CHEK2, AKT2, IL36G, PBX3, PPP4R2, ELMO2, APC, RNF130, EIF3H, CCT3, TCF12, PIK3CB, CENPN, DDX10, ITPR1, PDCD11, MITF, ALDOA, IL6, IL15RA, FYN, MRPL3, IL12B, CNTN4, SRP72, IL23A, ACIN1, RASA1, SOS1, GSS, SUMO1, RNF111, FN1, RPL21
